Paper: PMC3278467
Gene lists read by software from the paper's tables and supplementary files (Rummagene). Names were converted to human gene symbols, whatever the organism studied; row order is not kept.

Column: pone.0031587.s005.doc-0-
Caption: target genes which are most significantly associated with CRC recurrence in the GEO dataset (**Tables S4**)  Significant association of mir-29a/29c target genes with recurrence of CRC in the datasets. (DOC)  Click here for additional data file
Genes (16): CALU, CDC42, DSC2, DYNLRB1, ETV4, FBN1, HMGCR, IFI30, ITGB2, MAST4, NID2, NRG1, RABL6, SARDH, SEC24D, TMEM234
